Paper: PMC4979145
Source: Rummagene, which extracts columns of genes from supplementary tables. Genes are given as human symbols even where the study used another organism, and not in the table's order.

Column: 12864_2016_2861_MOESM4_ESM.xls-difference_gene_q-value-GeneNames
Genes (96): HSPA5, ABHD17B, LEAP2, RASD1, PNRC2, AKR1D1, DIO3, COL3A1, MGP, ANGPTL3, MCL1, HPGD, CLC, ORM1, PCK2, SERPINF1, BTG1, AGMAT, HYOU1, LPL, HNF4A, ATP6AP1, TTR, GJB1, COL18A1, PID1, ACLY, PTDSS1, OASL, G0S2, PCK1, NR0B2, MT4, TNFSF10, FETUB, ST6GALNAC2, GPR34, LUM, CKS1B, CTSO, CHIA, PAQR7, ONECUT3, CREM, ELOVL2, BCL2A1, PTGDS, CAV1, UGP2, LECT2, PPAT, EREG, CCKAR, PER2, PHOSPHO1, MAOA, CACNA1D, SIK1, MED9, MX1, CIDEC, CRELD2, LGALS13, MAL2, HHEX, DERL3, FGA, PLAU, CAMP, LYZ, TNNC1, AR, HSP90B1, UCHL1, PALMD, NCOA4, HMGCL, B3GNT2, CYP2C18, INSIG1, THRSP, PAICS, PLIN1, LGALS1, IL18, ACAT2, GLCCI1, NFKBIA, IGLL1, SPP2, CHAC1, TUBB, UBE2W, CTSD, RNASET2, RHOBTB1

Column: 12864_2016_2861_MOESM2_ESM.xls-Biological_process-Input_Symbol
Genes (14): ZFYVE28, SYT6, NR1H4, HIPK1, SYTL4, SNED1, TSPAN6, CHL1, TRIM33, SLC17A8, OLFML3, ZMPSTE24, PASK, UTS2R

Column: 12864_2016_2861_MOESM2_ESM.xls-cellular_component-Input_Symbol
Genes (10): SYT6, HIPK1, ZMPSTE24, SYTL4, PDZRN3, BCAS2, CHL1, SLC17A8, ZFYVE28, OLFML3

Column: 12864_2016_Article_2861.nxml--Nearest_gene
Caption: the mixed model, the genomic control inflation/deflation parameter (λ) was introduced [26]. In total, **3**  SNPs significantly associated with RFISLC17A8COBLPCDH19JAKMIP1ZFYVE28PPP1R7SEPT2RYBPPDZRN3LOC101749255CHL1UTS2RZMPSTE24SYT6
Genes (12): SLC17A8, ZMPSTE24, CHL1, PCDH19, PDZRN3, UTS2R, ZFYVE28, JAKMIP1, COBL, RYBP, SYT6, PPP1R7
